Gene lists read by software from the paper's tables and supplementary files (Rummagene). Names were converted to human gene symbols, whatever the organism studied; row order is not kept.

Genes (2211): CAPS KAT6B WNK2 CCDC88C SNX30 SAMD10 CCDC180 SLCO4A1 MT2A DNASE1L2 DDI2 CHRFAM7A TRMT10B OR7C1 LRRC37A CLSTN2 CENATAC EMCN MADD STYXL1 PROKR1 CKS1B ZNF792 ADCY6 ZSCAN20 ZBED6 CREBBP SMG1 MED22 CYSLTR1 MDN1 SLC17A7 FHL2 HOXB6 ZNF587B TBX1 ARID1A TLN2 SETD1A TMPRSS13 SNURF RPS10-NUDT3 CROCC MLXIPL SPEF2 SFXN3 CTSL EPG5 EEF1AKMT4 CDH24 CKS2 SALL4 TERT NOP10 KLHL3 DPY19L2 C16orf86 DIP2A CCDC136 CEP170B ZNF84 PCNX3 RBM20 RABL2A CBFA2T2 TUB UAP1L1 CLK4 MNT NLGN3 SCRIB VWA5A CEP290 PGBD2 GOLGA8A GPSM1 MRPL22 MFSD2A NDUFB5 UNKL EDA2R LRRC37A3 SMYD4 PNPLA3 SLTM KLC4 TSC2 ADGRV1 XYLT1 PRRT2 CLUH DISP2 SPIN3 GOLGA6L4 DCUN1D2 BAHCC1 PCSK5 DGKH ZNF841 NBPF10 TRMT9B PIGG NAV3 GSTO1 SPEN NIBAN3 NUMA1 DOT1L UVSSA GNB3 PHPT1 NPIPB7 RHBDF2 PGGHG NHLRC3 JPT1 MT-ND4L BPTF DUSP10 ESYT3 TBC1D3B MAST2 ATP9B PRG4 ATAT1 CRELD1 ZBTB16 LSM2 HSPG2 RGS11 OPHN1 CERCAM NBPF9 IFIT2 ZNF667 EXOC3L1 FBXO41 KANTR KIF7 SPAG17 PCDHGA5 ATP6V1F TBX18 FASN GNAO1 VAMP1 KCNJ4 C1orf159 JCAD ZNF69 ZNF44 NCAPD3 PRKAG2 COL1A1 MKI67 NBEAL2 CD9 SLC11A1 SLC25A28 MAVS NOL3 ZNF736 PDPR TUBA1A CES4A ADARB2 ATG4B COL28A1 NEK9 CDK5 MAP3K14 COL4A5 MSANTD2 FAM227A ZDHHC11 STK11IP SLC15A2 MTCP1 ADAMTS14 CATSPERE BCAM PMFBP1 ARPC4 ANKRD63 CDH18 DGKD NPHP4 ZNF316 SIDT2 CNIH4 DYNLT2 HOXB9 TENT4A COL13A1 SEMA6D WHRN C4A TMPPE HLA-DPB1 ZNF774 ADGRB1 PCDHB9 NSUN2 TRIM66 SHANK2 RSAD1 POLE KCNC4 SLC4A5 RASGRP2 FOXK1 CLCN2 DAPL1 TLX1 IFIT1 ARVCF WDR27 CELSR3 PITPNM1 USP20 LPAR2 CRAMP1 TNS2 GRIN1 MT-ATP8 IQSEC2 LRP2BP RELN MYO18A USP40 PHLPP2 TMEFF2 IGHMBP2 FAM156B SLC25A5 NPIPA2 PIGL KDM2A CCNA1 POLR2J3 NPEPL1 MC1R DOK5 PLXNA1 CPNE8 EHBP1L1 PAXBP1 UBA7 MNMIP1 PIGZ EFCAB13 PEAR1 COG7 SPTAN1 DHX38 TAF1C ZNF573 ATXN7 RGL2 BAZ2B RRAGD ZNF605 SYT13 BRICD5 TMEM200A ZNF471 XTBD1 CCT4 MAPK15 TBC1D24 MYORG SRXN1 PTGFR ZNF696 LSS ZZEF1 CACNG8 SUV39H2 TEP1 PNPLA7 CPT1B SYT15 PARP15 MRPL54 KCNJ15 CYB561D1 TPCN1 MUC20 IGFBP3 TTC21A PCDHGB3 EME2 HOXD9 H2AJ ZNF497 AASS SMC5 PCDHA11 PTK2B LENG8 OSBP2 ZNF875 UPK3BL2 CPSF1 PTPN22 EHMT1 SERPINF1 CLASRP SLC9A5 UPF3A IKBKB MTA1 FLNA MED12 NDUFA2 PYCARD MUC19 ANKRD52 PARD6A ATP5PB AMT TOR4A IPO13 SERPINB7 MLLT6 ZNG1F ARHGAP11B MELTF TMEM215 ACIN1 PLD2 CFAP251 BDP1 ERH KIFC2 PSMB8 HMMR TMEM44 DNASE1 WDR97 ZNF10 KRABD3 MYCBPAP SLX4 VPS13B JMJD7-PLA2G4B TANGO2 MICALL2 DRC3 IFT172 ATP8B1 MAP3K7CL FRA10AC1 RSPO2 GOLGA8N ZNF385D C1orf50 IL17RE MYOF TMC4 MRPS23 CRYGS GTF2E2 LMCD1 CAPRIN2 PRRC2A B4GALNT4 SPTBN4 PRRC2C NEU1 GPR155 S100A6 UTS2R DNMT3A NAPB CPS1 RPH3A NEXMIF C3orf38 NEU4 RECQL5 COL19A1 PLXNA3 GOLGB1 RABL2B PCDHB3 SLC60A2 DIDO1 PCDHB6 ADORA2A HHIP C1QBP KCNIP2 GRIN2D TMEM145 PRCP DHX34 SIAH3 LAT QRICH2 H4C15 ARPC4-TTLL3 MYL12B LTBP4 TMOD4 ULK1 AMH PCDH19 MRPL17 SGIP1 LGALS3 CDC42EP2 MEGF6 RNASEL MORC1 OR4E2 LTBP3 COL11A2 NPR1 ZNF785 POLG ZNF417 RNPC3 ZNF500 HSPA13 INPP5D DUOX1 EML6 ANKLE1 DPH7 TSNARE1 CELF1 MGST2 SPIDR NFATC2IP YJEFN3 L3MBTL1 MRPS33 NICOL1 CREBZF AGO4 PPP6R2 ENGASE ZCCHC12 SUOX H6PD ZNF17 COL5A1 SIN3B ZNF211 MIB2 PROSER3 TRIM69 ABCA9 TPCN2 EGFL8 HOXC4 ALK CACNA1H ODAD2 RAN SPEG QDPR KCNJ14 BOLA2 AP4B1 PTPRN2 PHKA1 ARRDC2 GCC2 ETV4 DTX3 KAT6A CAPN3 MT-ND5 UNC13A LMF1 PWP2 GAL NBPF15 PAGR1 H2AC20 TNK2 ZNF462 MAP3K10 ASAP3 COL12A1 RTEL1 ZNF692 STK33 TOMM22 SRRM1 OPLAH FBXL8 MYCN TBC1D9B RCN3 LZTR1 PTBP2 SSX2 KCNQ2 WNK4 KRABD1 SIRAL2 AGAP6 CRABP1 RSKR CELSR2 AIFM2 STAT2 TWIST1 ARAP1 NDST2 AMER2 DPM3 GGT1 MAFB NAT9 PNMA3 KIAA0319L UBE2L6 PILRB CC2D1B IZUMO4 ARL10 MAGI1 POLM HOXC5 NPIPB13 SREBF1 TGM1 ELMO3 LTK TTLL3 SREK1 WASHC2C NOTCH2NLA ABCC1 OTUD3 ZGLP1 RHOF PPP1R12B APBB2 ZNF600 SEMA4C CCDC8 BOD1L1 CARMIL3 CYP26B1 FER1L5 ZNF75A NR3C2 CNIH1 ASH1L CCDC40 ANAPC2 SLC6A9 SPATA18 ROMO1 ANG AKAP17A TVP23C CDK18 RHBDD3 MT-CYB NPIPB3 PBX4 MT-CO1 SLC4A3 DLG5 MAP3K6 FBXO48 PRR22 KMT2B UBE2G2 TBC1D2B SEMA3G OGT FAM241A IFIT5 KHDC4 SAFB2 SHANK1 C6orf141 PCDHA13 PNISR ZNF37A TNFSF13B LRRC45 ZSCAN30 PNPLA4 MXRA8 HAL GCNA DDX42 TMEM63A ANKRD36C STUM ZNF266 CLK2 TRIM65 HLA-A CCDC146 CACNA1A HSPA4L HMBOX1 OLFM3 SH3BP2 TANC2 GVQW3 WDR90 CCDC38 CIMIP5 KCNAB3 DCHS1 ZFYVE27 TNFRSF13C CST3 RAB3B ZNF514 DDR1 ARL17B NAIP RAD52 XAF1 HDAC10 PJVK AJUBA PID1 AKNA IL4R RGS12 HAAO KATNIP TBX19 IQANK1 SCGB2B2 ZNF202 H2AC25 ARHGEF3 AMPD2 SMAD6 AMACR CD70 INTS1 CACNB1 TRAPPC14 COL5A3 GIGYF1 GRB10 KCNK3 ZNF445 GOLGA6L9 NTPCR ING5 ERV3-1 UBE2S HSD11B2 RAB20 ZNF782 MST1 NPY KLRD1 LTO1 COL3A1 ZNF487 SINHCAF FREM1 NPIPB15 FAM110D BNIP1 KIRREL1 SLC7A2 ZBTB37 ZNF8 GADD45GIP1 IGDCC4 TPRG1 ZNF780B SAMD12 CDK11A SFXN5 DUOXA1 IL18BP CCDC88B PABIR3 NAALAD2 SAMD4A FAM53B NOTCH1 FAM216A C16orf95 IQCN ARHGAP29 ZNF70 AGER NEBL HUWE1 TBC1D3L BMP2 NBPF26 HNRNPA1L2 SLX1A ATG9B ADAMTS10 LRRC63 CCDC9B ATAD2B CBS STX1A FCHSD1 ERFL SPTBN2 CCNL2 CSPP1 GET1-SH3BGR SMG5 MTHFR GPR153 SLC22A23 TIGAR GAN TMEM121B KCNE4 INA DCHS2 ZSCAN5A ADAMTS2 RPGRIP1 ASB11 NFATC4 ETV5 CEP83 ZNF652 ANKZF1 TSPOAP1 C5orf63 NXNL2 KIAA0408 TTC5 TBC1D8B BLTP1 B2M PKDCC RPS3A NBPF20 ZSWIM9 CLEC18B GTPBP2 TCHP SH3GL3 ZNF713 DDIT4 TMEM184A PLAUR SLC25A37 ZNF154 SYN3 MFSD12 KDELR3 CORO6 INHBA FHDC1 ANKRD11 KANSL1 ZBTB40 SYCP2L ZNF397 RAI1 TMEM171 ADCY5 PPT1 RAPGEF3 SFI1 GABBR1 ITPKB FLCN PRDX2 IQSEC1 MBD1 PCSK1N CHCHD2 TBC1D32 CDK5RAP3 ARTN IFFO2 ANK2 KCNC3 STAT6 POLR2A HS6ST3 LAMA4 UCKL1 KIAA0753 DST EDEM1 TAF15 LYSMD4 DOCK9 ENTPD1 APBB3 MACF1 MAT2A MT-ND2 DNHD1 UQCC2 UPK3BL1 PLGLB1 ADARB1 CNTROB MMP17 ROBO3 PYGO1 PAPLN RIMKLB GGA1 COL4A2 SSX2B PIK3CD PLCXD1 COL11A1 MTX3 CLEC2B ZNF66 RBM6 GSE1 PCDHGC5 OVGP1 KMT2C CALML4 EML2 CDH2 PRX INHA IQCE PLEKHH2 STAB1 BMPER SDC2 HSBP1 FBXO6 PANO1 PARP3 ZNF320 AUTS2 RHBDL1 KSR1 NAV1 SEC61A2 HNRNPH1 ZNF117 PRR12 NAXE C1QTNF6 TNRC6A ZNF225 NKTR GPR160 CYC1 DLG4 TSHZ3 TET3 TBC1D30 FGFR4 RBM12B RBPMS NID1 L3HYPDH NYNRIN GADD45G PCF11 SIX1 PCDHB11 OBSCN DPH1 SETD6 ANKRD13D OXTR CTTN C18orf32 VCPKMT KIF5A GNRH1 ITGA7 PLAAT4 GSDMB PLXNB1 RNF217 FH ZNF846 POLR2L IFT140 FBLN5 FAM161A LEMD2 KANK3 VPS13C MRPL13 BRME1 FAM47E RUFY3 PPARA ASIC1 PDPN IL11RA SLC16A5 ZNF587 NPIPA9 COX8A TENM1 ATP6V1B1 SV2C SEMA4A ENDOV TYK2 CCDC66 ZNF440 FAM193B MAU2 VEGFA DACT1 LAMB2 ADCY7 PHRF1 ZNF827 LTB4R2 COL6A3 ZNF333 SRSF5 OR2M3 WHR1 ABCC3 STARD9 C1S SFSWAP SLC25A45 TPST1 WWC1 ATXN7L2 DCAF17 KLHDC1 DVL3 TINCR CNTNAP3B LRRC37B ZC3H11D VASH1 ZNF318 PPRC1 GOLGA8B GBA2 NFKBIZ ZDHHC17 ULK3 YWHAE ARMC12 P2RY11 INO80D DRAM1 THBS3 FRK ABCA6 R3HDM2 DENND5B PROSER1 DGKQ TMEM50A SSX3 NPIPB4 OASL MTMR11 NSMCE2 FAM229A ERMARD ZNF404 FGFR3 FAM156A PRODH PANX2 TARBP1 MYT1L HOXB5 ANKAR MEGF8 FSIP2 GGA3 PNKP CDKN1A HOXB3 COLGALT2 GGT7 PLXNB2 ZBTB17 RNF149 DYNC1I1 ZNF512B INTS6L TMEM160 PTPRO EP300 ZNF354B ICAM5 INPPL1 APOD COMMD1 CPAP BBS1 PCK1 ANKMY1 TMEM59L TTC23 MT-ND6 MCM3AP COMMD10 RNF166 CFAP54 CTSC ICAM2 ZNF594 GPR63 PSMB9 NOTCH4 CNTRL PSMB3 NDRG1 MRPL44 RBAK CTC1 TUBGCP6 MT-CO3 NRGN PIDD1 HIVEP3 FXYD6 MAST3 PPIH MAB21L3 PRRX1 CXXC5 RHOD METAP1D ITM2B GAREM1 IGIP CC2D1A ZDHHC8 CHTF18 BCAR1 OR2L13 GOLGA8R CHD3 RAB32 EML3 MSH5 RGPD2 OPRD1 HYDIN PHYHD1 GPR3 GTPBP3 ARHGAP4 NTN4 ZNF546 H4C14 DRP2 NME1 ACAP3 CCDC9 PIEZO1 TSNAXIP1 MFSD8 SHC2 TNRC6C ZFHX3 CUX2 DGCR8 RNF31 TTC32 BGN ZFC3H1 PRKCZ PTPN3 DOK3 PLA2G4B FOSL1 RADX CCDC150 HELZ2 GYG1 CLEC2D PHYKPL CSAD ANKRD36B ATP8A1 MAPK8IP3 NKAIN3 FRG2C CNOT12 ARID3B COL5A2 NBPF12 SYT12 CLEC1A DDX55 ZDHHC23 AMER1 COX7A2 ADGRF3 DUOX2 FBXW7 ACADVL HCFC1 CACNB3 ANKS3 DMXL2 NQO1 MRC2 KDM6B TUBA1C RAPGEF2 EFHC1 XAGE1A CDRT4 PER1 ARSB PGAP4 REXO1 DNMT3B TELO2 ZNF493 SHANK3 FAM13B ZFHX4 RBBP6 CPE NR6A1 PDZRN3 TG ZNF382 ADGRE2 SNCA ARHGEF17 MT-ATP6 CCN2 RALGPS1 GEN1 ZNF700 FCGBP THBS4 MAMDC4 MTLN FNBP4 RGPD1 RNF5 TTC17 ZNF761 MAPK11 NPIPB12 KIRREL3 MYLK RILP PHC1 JRK NCOR2 MYO9A FBLN1 GPC2 NOXA1 DZANK1 SLC26A6 PAN2 ZBTB7A SLC4A11 PSMD10 NPIPB11 ADAM32 NUTM2D RTP5 ZNF618 MYH11 ELK4 HEXD ABO DNAJB5 TLCD2 POM121C TSGA10 GNAI1 CES3 ADGRL1 CRTC2 AJM1 PRDM8 DCAF8 CYP3A5 CLEC18A ARK2C FBRSL1 SNAP25 ERICH1 EGF MYSM1 NBPF14 AGRN ENTR1 GOLGA6L10 SURF6 CYTH3 TMEM212 TTC28 ITPR3 KMT2D MON2 VAV1 KLF12 SLC12A9 TRIM3 TRNP1 SLC27A1 NCR3LG1 PLEKHH1 KCNH4 PCSK9 ZNF276 TNFAIP6 NMB ZKSCAN7 CBLN3 P2RX1 ATG16L2 CDK10 KIF26A VN1R1 HLA-C GYPC PRPF40B KDR BEST1 FKBP10 DENND11 RGPD6 COL1A2 DDX11 PCP4 MTF2 CCDC14 USP34 TRAPPC10 DCLK2 PTPRS NADSYN1 IGDCC3 GOLGA8O CXCR4 DOCK5 TMEM100 AMBN STAG3 SLC18A3 NDUFA9 PRDM6 ABL2 KDM4B ZNF483 KIAA1549 STK36 MSRB3 HOOK2 SLC26A11 HDAC4 ALPK1 THEM4 ZNF589 H1-2 VILL MTHFD2 HEY1 DPEP1 EZH1 HEBP2 ANO9 AK4 SLC23A2 GAL3ST2 NLGN2 SYNE2 THY1 ATP13A1 LRCH4 GARNL3 GLB1L MROH1 TAS2R20 TRAF1 PARP6 FRRS1L RHBDF1 ARHGAP39 RIPOR3 ASDURF EPAS1 ATP8A2 LRRC56 KMO GP1BB LMTK1 TBKBP1 MAN2A2 EVC VWCE DNAH1 NRBP2 ATRX C2CD5 MVD SHISA9 FBN2 ARAP3 CCND2 TRIM52 YJU2B ZNF593 HPX STRADA TNRC6B ARMCX4 RORB CTSK AMPD3 RHPN1 COL8A1 ZNF33B SLC30A3 AHCY PCNT ZNF83 ELOC SEC31B CDKL5 ECE2 RHOT2 THBS1 ZNF169 DRC9 OGA BICDL1 RGPD8 ISG15 CCDC120 GOLGA8K GALNS BORCS5 ZNF335 MORN1 ZNF121 SNX7 VPS9D1 C7 ECHDC2 PLSCR4 GOLGA2 PCDHB15 DMTF1 IFFO1 FAM107B ZNF711 SOX8 WDR19 AGBL3 EYA4 PLEKHD1 DICER1 CLCN7 NOS1AP LY6G5B CYB5A TMEM132A CAVIN2 IRGQ GDPD3 SMG6 CCDC30 PARP8 OTUD4 GJA3 PLEC UBAP1L EBLN2 SETX BHLHE41 COL10A1 BGLAP CATSPER2 P2RY1 ADAM12 FAN1 TUG1 PCNX2 BAZ2A CCNL1 SPPL2B KAT2A KITLG FSD1L TIMM8B ATP11A MRPL35 KNTC1 LIME1 ARRDC1 GAK STX16 WTIP TAOK2 RUNX1 NFKBID SYNGAP1 AAK1 KIF18B SLC6A16 ZNF347 LAG3 ARHGEF35 NEUROD2 EPB41L2 CLIP2 MESP1 ATXN1L LMNTD2 PKD1 CEP95 PLCG1 COL9A3 FBXO22 SPTBN5 RNF207 NPIPA1 LOXHD1 IFT122 ANKRD23 TAGLN2 CAVIN4 ENOSF1 TUBG2 MDK SZT2 ZNF345 LMBR1L DBF4B SAMTOR PTPRF FBLN2 FAP NCKAP5L OFD1 ADAMTS12 LUC7L3 ASXL3 GRAMD1B MTR SCNN1D DYNC2I1 PAQR6 HES4 NEURL4 MARK1 HAS3 PACS2 EFCAB12 RREB1 SULT2B1 KHNYN TNFRSF9 KDM5C NAA16 RAD9A CHD2 PRPH KCNMB3 HRK MAP3K12 TRIM46 SRCAP DUSP4 MLLT3 OR8D1 MT-ND1 POMT1 LPIN1 CLHC1 FAIM2 PLIN5 MIDEAS SOAT2 CA5B PRSS53 MTCL2 MSS51 CACNA1C RGPD5 DOCK6 FGF18 ATAD3B UBTD1 CAPN10 HERC1 MAFG CAMTA2 ZKSCAN1 COL27A1 YLPM1 SPRED3 STRIP2 ENO3 TMEM86B UNC80 HIC2 CEP164 RIMS1 CCDC7 EPHA1 SNRPB POLR2J2 FAT3 CACNA1G NLRP1 RELT MT-ND4 GPRASP1 NALCN OSBPL7 TEPSIN ARHGEF10 ANO5 KMT2A DMPK CETN2 LDHA KIF21B PASK SLC7A1 ARFGEF3 POU6F1 ARL17A MCOLN3 SEMA3D EGFL7 NDUFB9 SGSM2 MATCAP1 MUC6 ABCC10 RAD54L2 TPSAB1 DCLK1 MTMR3 BTAF1 SLC38A7 HAP1 NOM1 CLIC1 NT5DC3 SELENOW CCNB1 ARID1B TCIRG1 FOXF2 SLC75A1 MDM4 ACADL RYR2 IGFBP6 COX6A1 GPCPD1 FCSK GPN3 GLIPR2 ZNF707 TRIM45 MAT2B MICAL3 NISCH TMEM143 PPIP5K1 CEP152 FHIP1B CPB2 COL4A1 KREMEN2 KIFC3 GRIK3 TTC33 SLC8B1 CAPN15 DNM1 ARL6IP5 BMP1 ARHGAP35 TF DRC4 GOLGA8H PRDM15 SULT1B1 ZNF596 SPACA6 XRCC2 LOXL3 ZNF577 PIF1 AFDN PRRC2B POMT2 MYO9B ZNF224 ZSCAN1 LCAT ZNF334 THSD4 PDGFC NPIPA7 PPFIA4 ZBTB47 ZFP41 IFI6 SF1 SUGP2 TPTE2 MYRF FABP3 SRCIN1 LIX1 NINL CER1 C17orf113 SLIT2 DSCAM DENND6B KASH5 FAAH ZMAT4 TRPV1 SLIT3 NSUN6 RNF213 TSPYL4 OR14J1 DZIP1L IGFBPL1 MPP3 POFUT2 OCLN TMSB15B PTCH2 PLEKHG2 WDR17 PLXDC1 COL6A2 CIDEB EPPK1 PER2 TLR3 SYNJ2BP-COX16 AGAP4 KCTD7 SIK3 ITGA2B PABPC1L CPNE7 ABCA7 MGST3 CARD9 MYO19 CLCN6 ABCD4 CBLN2 HOXD3 ZNF641 MRPL49 NID2 GPX1 LHFPL2 CYP27B1 CAV1 GRIPAP1 CAPG KLHL17 MAMLD1 PCDHB5 TOP3B AKAP8 ELN ZBTB20 RGS4 ZNF804A BSN ABCA2 ZNF180 SETD5 SBNO2 ADAT2 UBL5 FAM110B FNBP1 ABTB3 SOCS7 MUC1 INTS3 C1RL SAPCD1 LBHD1 HGSNAT SCG2 PHACTR1 PCBD1 TSC1 MAPKBP1 AEBP1 ST6GALNAC3 HCAR1 POLR2F ZNF789 SLC38A10 BTBD19 OR4F17 MED12L SAP18 FRZB CUL9 SEPTIN14 SHROOM4 SHROOM3 MLXIP COL18A1 CLPB MT-ND3 ALX4 INF2 AP5B1 MSTO1 OR5AS1 TLCD3B ZNF793 SH2D3A SGK1 CCDC18 PCDHA12 NPHP3 EDC4 POU2F1 MT-CO2 MYH3 RASAL3 ODC1 BAALC PROCA1 SNAPC4 BAIAP3 ACAN CARNS1 TECPR1 CYTH1 NPIPA5 VSIR HIF3A ANKRD13B SPIRE2 ZC3H12A CCDC57 LPIN3 HERC5 GATAD1 PCDH8 AGAP9 SULT1A3 AHNAK SRGN PCSK7 MX1 CUL7 MGAT3 TEX22 B3GALNT1 MAFK TENM3 AGAP5 SELENOM LETMD1 PRR36 ACACB LTB4R SMIM3 ICAM3 PDE1B DENND3 ZFP92 GCN1 CDC42BPB IFI27 LONRF2 CAPS2 SON PRELID3A ANKRD36 DDX51 CEL RAI14 PCSK4 NUAK1 ZNF852 RUNX1T1 NSL1 BRD10 SS18L1 KCNK6 PLXND1 SUN1 PHKA2 EVPL HIP1R PITPNM3 HERC6 SPP1 CAD AHDC1 ENTPD6 ZFYVE26 TONSL TAGLN3 PISD ZNF91 COL7A1 IDUA SH2B1 USP24 AKAP13 PYROXD2 KRI1 FZD7 CFAP69 TSPYL2 SCART1 MZF1 ARFGAP1 MTFP1 POGZ INPP5E TNRC18 BEGAIN ZNF783 ZNF449 ARHGEF4 FAM162A CDK3 PEAK1 MRNIP FNDC5 DENND2B CHKB ZNF418 ZNF221 TMEM106A SLC9A8 PHF7 PSPN HKDC1 CERKL HDAC6 RDH5 TEX15 PRDX4 TTC34 RNF175 ATCAY AKR1C1 PRRT1 SCIN AMY2B TIMP1 ZNF862 ZNF43 TRRAP CORO2B GLRX CBX7 TK2 MPDZ LGALS1 HECTD4 RBM5 SLC1A3 CLTCL1 FSTL3 CCDC144A FGF13 WDR81 POLN CASKIN1 NBL1 PCDHB13 GDF10 POSTN TNPO2 PCDHB4 PLEKHG5 LRRC37A2 CASZ1 CELF5 IL2RB STX1B GGT5 BRD1 ARHGAP32 UBR4 ACCS LARP1 SMIM10L2A LRP1 ADAMTS13 ENPP2 CEP250 NR4A1 MRPL15 WDR6 RNF44 MYO15B GORASP1 PCDHGB5 PIGK ZIC4 CCDC191 CDHR3 TARS3 USP49 RBM47 ARHGAP33 SMPD4 SPINT2 D2HGDH TPR KIAA1549L CEACAM19 ZNF638 PICK1 LDB2 CLK1 DNAJC22 ANKRD10 CHRNA7 CCDC159 MED24 ARSG LPCAT4 SCN8A USF3 MINK1 GRIK2 PRELP DDIT4L SIPA1L3 ANO8 CMYA5 CLEC4F TMEM80 VWDE HGS BTG1 RASGRF2 MED13L ANKRD26 MSX2 DMD NMI LRRK1 NTN3 HIGD1A SETD1B GOLGA3 DRC8 UQCRQ CTSB ZMAT3 HOXD4 USP47 AP1G2 ZNF337 STAC3 CDC42EP3 ASXL1 FBXO10 TLR5 ARHGEF11 CHRDL1 SLC25A29 RC3H1 IQGAP3 ERN1 TNXB PRRG4 ACAD11 TNFRSF25 ACTN2 NBPF19 ZMAT1 FAM228B PCED1A ZNF236 CREB3L1 DACT2 CH25H SNX32 ODAD1 CMC1 TMEM54 TAMALIN ETS1 SH3YL1 POU4F1 ZCCHC8 SLC29A2 METTL22 C21orf58 GLI4 NOTCH2 ITGA11 ZNF439 EP400 FKBP1B RHOC ANKRD44 NDOR1 ITGB5 MMP9 ARSL LRP8 PKHD1L1 CEACAM20 FBF1 BCL2L15 GATD1 ATP2A3 CCDC93 TRIO RAPGEFL1 NEIL1 AKAP9 PCSK6 ZMIZ2 C5AR2 HLA-B PTPRQ PCDHGA6 COX19 ECI2 ADCK5 FANCA MECOM MTUS2 DENND4B ATG2B ERBB3 SH3PXD2A LPP CYP27C1 TRIM17 VCAN TNS1 LSM3 NTRK1 HCN3 ABCC9 SULF1 HOXD10 LAMA5 PCSK1 NEK8 SNRPG OSTF1 TRIM56 SEMA3B SERPINB2 NPIPB5 TAC3 NEDD4 COL16A1 BRINP3 ZFYVE28 BCL2L2 RAB11FIP3 PNN TRAM2 FHIP2B PRR14L PRSS27 JAG2 COX5B CIAO2B CLDN15 USP36 MIGA2 PCDHAC1 PITPNM2 TRO ATM UBN2 ZNF548 LOXL2 TMEM94 ENTPD4 ARHGEF1 MAN2C1 FBRS PPP1R3E TMEM151B AKR1B1 ADORA2B TRUB1 PDE2A WDFY2 MIF CABIN1 SHISA7 LDLRAD4 CFAP221 ABCA10 CIC CD68 TAF1 VAMP5 XAGE1B GON4L TSPEAR RANBP10 SPA17 CRB2 RPL17-C18orf32 TTLL4 EDIL3 GPR135 NBPF1 HTT DLX6 ADGRE1 ATN1 KCNQ4 TFDP3 SLC1A4 COLQ DNAI4 PLEKHM1 SLC35E2B RBM14-RBM4 NAA40 PDE8A TOM1L2 ZC3H12B ZNF284 TIMP4 HSF4 MTSS1 TBC1D16 NBPF11 ZSWIM8 CDC42BPG COA3 CCDC142 REL OST4 ADRA1A POLG2 CD79B CFAP44 MBD3L3 ZNF141 TAP1 FBN3 BACE2 EPHB2 ID3 NRP1 SRRM2 ADAMTS1 MINAR1 PDE1C CNTNAP1 TCEAL2 HNRNPC SPN TRANK1 ADAMTSL3 VMAC MROH7 SHISA4 TTC14 NFRKB RAD54L MYBPC1 PFKFB2 ACVR2B JAKMIP3 CDK12 PPP1R12C CEP131 MBD6 TRIM73 THOC1 KMT5C PLA2G6 MRPS28 AHNAK2 TMEM38B NFAT5
Column: crc-24-0346_table_s1_suppst1.xlsx-Hu_mouse_RT_vs_no_RT_TC32-Gene

Genes (428): HIP1R PTPN23 TUBA1A KIAA1671 MAP9 MCRIP2 DPM3 XAF1 BTBD9 DHCR24 PIN1 ZMAT5 MRPL34 NAXE CACNG3 PLEC UQCR11 AR PNKD TRAPPC2L NUDT16L1 GADL1 MMAB BIRC5 MRPL41 DDX60L CREB3L4 PRMT1 OPRD1 STOX2 BEST1 NECTIN1 BHLHE41 NECAP2 GPR3 NOS1 TNRC18 GUK1 BBS4 HINT1 CBARP BOK PTRHD1 DNPH1 CAPG RPL21 CLSTN2 YPEL1 DMAC1 DCHS1 F3 PXDC1 MYO10 NAA38 LONRF2 AP5B1 MAD2L2 SCO2 ADARB1 SP6 AHCY FDPS HELZ2 IFIT2 TST CDKN1A SOX13 PEAK1 MRPS28 HDDC3 RPS27 PPP1R9B BIK SLC6A8 ABCD1 MYO1D DAGLA VSTM2L COL4A1 RAB33A RPA2 NME1 TCEA3 NDUFB2 ACSL1 KLHDC7B PLXND1 TJP2 RPS5 AKNA NDUFA13 CDCA4 KIF13B HBB PTPRG PIP5K1C MPG PRAC2 SHISAL1 RAB39B ATRAID NHSL2 TMEM141 BPHL RPS7 GET3 MPST BCL9L MMP19 IDI1 ZNF850 GATA2 SLC7A8 PEG3 RPL41 METRNL TRAPPC5 EGR4 HOXB9 DHRS2 RPSA HSD17B7 IGFBP5 SLC9A1 MIF DTX3L RPL8 ECI1 DAAM2 IAH1 RNF181 CHST11 SPRY4 ADA TMC6 GAB2 ARHGAP23 AP1S1 EEF1B2 KCNG1 NCKAP5L DPY30 BNC1 TSPO LATS2 CHST3 STK16 RRBP1 MMP9 FKBP7 ADAMTS4 DNAJB1 PLA2G3 ATP5MJ TMEM18 DGKK SEMA6A CENPX ADM2 CX3CL1 FMNL1 TMSB10 UNC13A ZNF891 CBL MTLN CORO2B SAMD9 DNAH10 RPS19BP1 PRSS23 CLEC16A F2RL2 COL18A1 NOSIP ARHGAP31 INSIG1 DCTPP1 ALKBH7 LAMP3 CD53 UTS2R DCTN3 EEF1A1 ANKRD42 SPRY2 DGCR6 PHF5A EPHB1 EHD2 MRPL11 NIF3L1 RPS11 BID GADD45GIP1 NT5C3B TEN1 PADI3 CTIF SIVA1 TTC5 ASPHD1 ARL6IP5 SHFL UBL5 RPLP0 FAM221A SH2B3 ABRAXAS1 COL9A2 COL5A3 GPC1 QPCT SOX8 IRF7 TXN2 COL7A1 RPL15 SEMA6D GJA3 ADGRL1 CSF1 ANKRD11 TEX15 SIPA1L2 RPS29 MRPL12 NFU1 SACK1G SPHK1 NPAS2 TPGS1 RPL9 CEP164 ABTB3 MYH9 FAIM RNLS HIVEP3 RPS9 SYNPO RPL13 RAC3 DOC2B MGMT PARP14 SMARCD3 IDH1 SIPA1L1 RPL18A PCYT2 CISD3 EDEM1 ATP6V1F NIBAN1 ZNF697 SYTL1 MCIDAS CECR2 ZYX PSMB1 LSM7 LRRC4B TADA1 ST3GAL1 GGT5 SCX CXCL10 RIGI ZNF425 CAPZA2 DYNC2H1 VGF RPL30 MVD GALNT9 GPX7 ITGA3 NUDT12 FBXO4 PLCD3 FZD5 NXPH2 KCTD12 XAGE1A RPL31 RIPOR1 GDF15 ITGB2 DGKD HAUS1 SLC38A1 PSMA6 ENDOV NID1 SNRNP25 ARF5 PCSK9 RPL24 SH3TC1 MXD3 RPL35 FDFT1 CSPG4 ANAPC11 PHPT1 GAL3ST2 NDUFB8 MTF1 SAMD4A NEFL AZIN2 PFKFB3 KHK L1CAM PCDHGC5 STAT1 SRC FHDC1 TP53I11 PHB1 TRAM2 UNC5C PTGDS HIP1 SAA2 MDP1 ICAM1 CPT1A NDUFB7 CDC14B CMC1 LRRC17 MRC2 NPAS1 ICAM3 HMOX1 CAPN15 HES6 OAS2 ZFP30 CPVL HRH1 TNC GAP43 EBP HR BCL7C MGAT5 MRPL35 TMEM106C COMMD3 GTF3C1 DLK1 ATP5MF PLVAP FRMD4A ZBED8 FOSL2 PCLAF POLR2A ISY1-RAB43 MICALL1 SSC5D DNAI3 TMEM120A CCT2 BDH1 PCNX3 ARAP3 MTCL1 ACE HBEGF ZC3HAV1 CAMK1 MAP1A TRUB2 CNIH4 DUSP23 MFSD2A NENF CYB5A FLNA GLRX3 MIA3 HSPE1 HSD17B8 MANBA UQCRQ RASGRF2 SPRED3 ACAT2 STK10 CD93 DSTYK VASH1 RPL27 DBI PITPNM3 HBG2 THSD7A ADA2 CYC1 FOSL1 SUPT5H SEZ6L MGP MYL6 C12orf57 DTYMK PGR CD79B NES ZNF443 TRIM8 TIMM8B CHCHD2 RPS8 SNRPD2 UNC5B KIF5C CD68 MED12L MED31 MSMO1 ITPR2 CBR3 INKA1
Column: crc-24-0346_table_s1_suppst1.xlsx-Hu_mouse_RT_vs_no_RT_A673-Gene

Genes (50): COL18A1 MMP2 C1QTNF3 BGN MEX3B KBTBD11 ZNF503 TGM6 PCDH20 INHBA ADRA2A RAB31 CD247 STXBP6 MFAP4 ANXA8 THBS2 TAGLN SRPX2 NEUROD6 RSPO3 HUNK SPARC ITGA11 PXDC1 ARSL LTBP1 FOXC1 TUFT1 POSTN WSCD2 LOX RASL11B FRMD3 S1PR3 FST TMEM91 RELN SIX1 PMEPA1 FOXF2 GDF10 FBP1 SIAH3 IGFBP7 MSX2 NEDD9 FBLN7 MGLL ANKK1
Column: crc-24-0346_table_s1_suppst1.xlsx-hu_mouse_RT_RER_vs_RT_TC32-Gene

Paper: PMC12380665 (part 1 of 2)
